Paper: PMC11006313
Gene lists read by software from the paper's tables and supplementary files (Rummagene). Names were converted to human gene symbols, whatever the organism studied; row order is not kept.

Column: medgen-33-3-medgen-2021-2094.nxml-Table_1-CMH
Genes (25): CSRP3, MYH7, PRKAG2, FLNC, TPM1, NEXN, VCL, TNNT2, MYL3, MYH6, ACTC1, ACTN2, TNNC1, MYOZ2, MYPN, MYL2, LDB3, MYBPC3, PLN, TCAP, FHOD3, TNNI3, ALPK3, TTN, JPH2

Column: medgen-33-3-medgen-2021-2094.nxml-Table_1-Gene
Genes (27): TCAP, FLNC, TNNT2, MYL2, JPH2, FHOD3, MYH6, MYL3, MYLK2, NEXN, MYBPC3, TNNI3, TTN, LDB3, MYOZ2, CSRP3, ACTC1, PRKAG2, TNNC1, ALPK3, TPM1, MYH7, MYPN, PLN, ACTN2, VCL, CAV3

Column: medgen-33-3-medgen-2021-2094.nxml-Table_2-NS
Genes (11): RAF1, SOS1, KRAS, RRAS2, SOS2, PTPN11, NRAS, MRAS, RIT1, BRAF, MAPK1

Column: medgen-33-3-medgen-2021-2094.nxml-Table_2-Gene
Genes (15): KRAS, RIT1, PPP1CB, RRAS2, RAF1, SOS1, MAPK1, SPRED2, SHOC2, SOS2, BRAF, NRAS, MRAS, PTPN11, LZTR1
